Source: Rummagene, which extracts columns of genes from supplementary tables. Genes are given as human symbols even where the study used another organism, and not in the table's order.

Genes (90): KRT5 FGA TAGLN2 F13A1 MIF KRT10 CD5L FGG FN1 PIP GSN TLN1 H4C1 GSTP1 DCD TPM4 C3 SBSN ALB VIM A2M KRT16 C1QA LYZ PPIA SEMG1 GAPDH CP SUPT6H ACP3 VTN KRT14 MYL6 PFN1 TUBB1 C1QC CLU HBD FGB KRT1 ALDOA PKM SH3BGRL3 S100A9 LDHB KRT2 GC HP FLNA AZGP1 PLEKHH1 KRT13 HRNR TPI1 APOA2 KRT31 KRT9 KRT6A BPIFA1 APOA1 ITGA2B VCL KRT75 TPM3 HBB SEMG2 TXN B2M C1QB ITIH2 LTF HPX TF HSP90AB1 MYH9 SERPINA1 BPIFB1 FLG2 KPRP PLG YWHAZ PF4 THBS1 S100A8 FERMT3 ENO1 ACTN1 PPBP ITGB3 PIGR
Column: peerj-11-15584-s001.xlsx-Лист1-Gene_names
Caption: did not belong to the IgGs. The list of identified proteins is presented in **Table S1**  Results of the proteomic data analysis by MaxQuant  Click here for additional data file

Paper: PMC10329820
